Paper: PMC10121471
Source: Rummagene, which extracts columns of genes from supplementary tables. Genes are given as human symbols even where the study used another organism, and not in the table's order.

Column: 41388_2023_2631_MOESM8_ESM.xlsx-TCGA_EZH2_coexpressed_genes-gene_name
Caption: Oca2, which was one of the genes most negatively correlated (p = 0.002, Table **S7**)  EZH2 coexpressed genes in cutaneous melanoma patient TCGA database
Genes (338): ABCC11, ACOX2, ADAMTSL5, AHNAK2, ALDH3B1, ANKLE1, ANKRD65, ANLN, APOD, ARHGAP11A, ARHGAP11B, ARHGEF37, ASPA, ASPM, ATAD2, ATAD5, AUNIP, AURKB, BARD1, BIRC5, BLM, BRCA2, BRIP1, BUB1, BUB1B, C16orf96, C18orf54, CBX7, CCDC138, CCDC14, CCDC150, CCDC18, CCDC184, CCDC39, CCN5, CCNA2, CCNB1, CCNB2, CCNE2, CDC20, CDC25A, CDC25C, CDC45, CDC6, CDC7, CDCA2, CDCA5, CDCA7, CDCA8, CDK1, CENPA, CENPE, CENPF, CENPH, CENPI, CENPK, CENPU, CEP152, CEP55, CHAC2, CHADL, CHRNA6, CIP2A, CKAP2, CKAP2L, CKS2, CLSPN, CLSTN2, CLU, COMP, CPAP, CPXM2, CRTAC1, CRYAB, CTSK, CYGB, DBF4, DCAF4L1, DDIAS, DEK, DEPDC1, DEPDC1B, DGKI, DHFR, DIAPH3, DIPK1C, DLGAP5, DLX1, DLX2, DMC1, DMKN, DMTF1, DMTN, DNA2, DNASE2B, DPY19L2, DRP2, DSCC1, DTL, E2F7, E2F8, EBLN2, ECT2, EDA, EFCAB10, EFHD1, EIF4EBP3, EME1, EPS8L2, ERCC6L, ESCO2, ESPL1, EVA1C, EXO1, EXTL1, EYA1, EYA4, EZH2, FAM107A, FAM111B, FANCA, FANCB, FANCD2, FANCI, FBXO2, FBXO43, FBXO5, FOXM1, GARIN1A, GINS1, GMNN, GNB3, GOLGA6L9, GOLGA8A, GPC2, GPR137C, GPR27, GPR75, GPX3, GTSE1, HASPIN, HCN2, HELLS, HJURP, HMGA2, HMGB2, HMMR, HNRNPU, HOGA1, HOXB9, HOXD13, HPCAL4, HSPB2, HSPB7, HSPB8, IGF2BP3, IGSF21, INMT, INSYN1, IQGAP3, ITGA4, ITGB4, KCNIP3, KIF11, KIF14, KIF15, KIF18A, KIF18B, KIF1A, KIF20A, KIF20B, KIF23, KIF2C, KIF4A, KIFC1, KLF8, KLHL23, KNL1, KNTC1, LDHD, LEAP2, LGI3, LHX4, LIMS2, LIN9, LMNB1, LMX1B, LRRC63, LY6G5B, LYNX1, MAD2L1, MAL, MAP6, MCM10, MCM7, MCM8, MELK, MIA, MKI67, MLPH, MMP8, MND1, MNS1, MRGPRF, MSC, MSH5, MTFR2, MVP, MYBL1, MYBL2, MYL9, NCAPG, NCAPG2, NCAPH, NDC80, NDRG1, NEIL3, NEK2, NOX5, NPTXR, NUF2, NUPR1, NUSAP1, OCA2, OIP5, OPLAH, ORC1, ORC6, OTOA, PADI2, PARPBP, PBK, PCLAF, PCSK2, PHYHD1, PIF1, PILRB, PIMREG, PLA1A, PLCB4, PLK1, PLK4, PMAIP1, POLE2, POLQ, PPEF1, PRC1, PRELP, PRODH, PRR11, PSORS1C1, PTCRA, PTGDS, QPCT, RAD51AP1, RAD54L, RAMP1, RDM1, REEP6, RFC3, RGL3, RGS1, RGS11, RHOD, RMI1, RNF43, RRM2, RTKN2, RUMY2, RUMY3, RUMY4, RYR1, SACK1D, SAPCD1, SARDH, SASS6, SEMA3A, SERPINF1, SERPING1, SEZ6L2, SFTPC, SGO1, SGO2, SHCBP1, SIGLEC8, SKA1, SKA3, SLC22A17, SLC4A11, SMC1B, SMC2, SMC4, SNED1, SOD3, SPAG5, SPC25, SPDYE5, SPINT1, ST6GALNAC2, STEAP1B, STIL, SUSD5, SYCP2, SYPL2, TCN1, TERT, TFF3, TICRR, TMPO, TNK1, TOP2A, TPH1, TPX2, TRIP13, TROAP, TSPAN10, TTK, TYMS, TYRP1, UBE2C, UBE2T, UCN2, UGT8, UHRF1, USP1, VGF, WNT11, XRCC2, ZGRF1, ZNF107, ZNF300, ZNF367, ZNF519, ZNF695, ZNF714, ZNF724, ZNF92, ZNF93

Column: 41388_2023_2631_MOESM9_ESM.xlsx-B4F3-Gene_Name
Caption: (LC-MS). Besides PRC1 and PRC2 complex proteins, we identified novel EZH2 binding proteins (Table **S8**)  LC-MS of EZH2 coimmunoprecipitates from melanoma cells lines
Genes (166): ABCF1, ACAT2, ACTN1, AEBP2, AHNAK, AIMP1, AKR1A1, ALDH16A1, ANXA1, ANXA4, ATOX1, ATP6V1G1, BAG2, BSG, BTBD19, CAPNS1, CBX3, CCDC124, CD59, CIT, CKMT1A, CLTA, COX5A, COX6C, CTNNA1, CTNNB1, CTSL, DCD, DDT, DEK, DUSP4, DYRK1A, EARS2, EED, EHMT1, EHMT2, EIF3J, ELOA, ENY2, EPOP, EZH1, EZH2, FAF2, FAH, FBXW11, FKBP2, GDI2, GNB1, GOT1, GSR, GTF2F2, HLA-C, HYOU1, IDH3G, IGF2R, IMPDH1, IMPDH2, IPO5, JARID2, JPT1, KCMF1, KCNQ2, KIF5B, KLC1, KLC2, KLC3, KLC4, LCOR, LETM1, MAP1B, ME2, MLPH, MRPS21, MTF2, MTPN, MYH10, MYH14, MYH9, MYL12A, MYL6, MYL9, MYO5A, NAP1L4, NEDD8, NES, NHERF1, NPLOC4, NR4A1, OGT, OLA1, OTUB1, PAICS, PAK2, PEBP1, PEF1, PFN2, PGM1, PHF1, PHF19, PLEKHA4, PPIF, PRAME, PRDX4, PRKAR1A, PRKAR2A, PSMA2, PSMA5, PSMB7, PSMC1, PSMC2, PSMC3, PSMC4, PSMD1, PSMD13, PSMD4, PSMD7, PTMA, PTPN23, PUF60, RBBP4, RBBP7, RBM3, RNPEP, RPL36, RPS27L, RRBP1, SAMM50, SEC22B, SERPINH1, SHMT2, SKP1, SMS, SNX3, SPTAN1, SPTBN1, SQSTM1, STOM, SUZ12, TACO1, TIMM13, TMOD3, TMSB10, TMSB4X, TOM1, TPD52, TPP1, TRAK1, TRIM21, TXNDC5, UBA1, UBAP2L, UBR4, UFD1, UPP1, UQCRB, UQCRQ, USP14, UTP20, VBP1, VIM, YLPM1, YWHAH, YWHAQ, ZC3H8, ZNF518A, ZNF638

Column: 41388_2023_2631_MOESM9_ESM.xlsx-A375-Gene_Name
Caption: (LC-MS). Besides PRC1 and PRC2 complex proteins, we identified novel EZH2 binding proteins (Table **S8**)  LC-MS of EZH2 coimmunoprecipitates from melanoma cells lines
Genes (510): AARS1, ACADVL, ACO2, ACOT7, ACTA1, ACTG1, ACTN1, ACTN2, ACTN4, ACTR3, ADAR, AEBP2, AHCY, AHNAK, AK1, AK2, ALDH16A1, ALDH1A3, ALDOA, ALYREF, AMOTL1, ANP32A, ANXA1, ANXA2, ANXA5, APEX1, APRT, ARHGDIA, ARHGEF2, ARPC4, ATIC, ATP1A1, ATP2A2, ATP5F1A, ATP5F1B, ATP5F1C, ATP5ME, ATP5PD, ATP5PO, BANF1, BTBD19, C1QBP, CA3, CAD, CALML5, CALR, CALU, CANX, CAP1, CAPS, CAPZB, CASQ1, CAVIN1, CBR1, CBX3, CCAR2, CCT2, CCT3, CCT4, CCT5, CCT6A, CCT7, CCT8, CFL1, CHCHD3, CHD5, CIT, CKAP4, CKM, CKMT2, CLIC1, CLIC4, CLTC, CMPK1, CNBP, CNPY2, COPA, COX5B, COX6C, CS, CSE1L, CSPG4, CSRP1, CTBP1, CTBP2, CTSC, CTSZ, CYB5R3, DCD, DCPS, DDOST, DDX1, DDX17, DDX21, DDX39B, DDX3X, DDX5, DHX9, DPYSL2, DSC1, DSG1, DSP, DSTN, EED, EEF1A1, EEF1B2, EEF1D, EEF1G, EEF2, EFTUD2, EIF2S3, EIF3G, EIF4A1, EIF4H, EIF5A, EIF6, ELAVL1, ENO1, ENO3, EPOP, EPRS1, ERH, ERLIN2, ERP29, ERP44, ETFA, ETFB, ETHE1, EXOSC2, EZH1, EZH2, EZR, FABP5, FAU, FBL, FEN1, FKBP3, FLNA, FSCN1, FUBP1, FUBP3, FUS, FXR1, G3BP1, GANAB, GAPDH, GART, GFPT1, GLUD1, GOT1, GOT2, GRN, GSTP1, H1-0, H1-10, H1-3, H1-4, H1-5, H2AC14, H2BC13, H3C15, H4C1, HADHB, HARS1, HBA1, HBB, HDGF, HINT1, HLA-B, HMGA1, HMGA2, HMGB1, HNRNPA0, HNRNPA1, HNRNPA2B1, HNRNPA3, HNRNPC, HNRNPD, HNRNPF, HNRNPH1, HNRNPK, HNRNPL, HNRNPM, HNRNPU, HNRNPUL1, HSD17B10, HSP90AA1, HSP90AB1, HSP90B1, HSPA1B, HSPA4, HSPA5, HSPA8, HSPA9, HSPB1, HSPD1, HSPE1, HSPH1, HYOU1, IGF2BP1, ILF2, ILF3, IMMT, IMPDH1, IMPDH2, JARID2, KARS1, KCMF1, KHDRBS1, KHSRP, KIF5B, KLC1, KLC2, KLC4, KPRP, KRT18, KYNU, LARS1, LCOR, LDB3, LDHA, LDHB, LGALS1, LMNA, LMNB1, LONP1, LRRC59, MAGEA4, MAP4, MAP7D1, MATR3, MB, MDH1, MDH2, MIF, MSN, MTAP, MTDH, MTF2, MVP, MYBBP1A, MYBPC1, MYH1, MYH10, MYH2, MYH7, MYH9, MYL1, MYL11, MYL12A, MYL6, MYO1B, MYO1C, MYO5A, MYO6, MYOZ1, NAMPT, NARS1, NASP, NDUFA10, NES, NME1, NOLC1, NONO, NOP56, NPLOC4, NPM1, NR4A1, NSUN2, NUCLEOLIN, NUMA1, P4HB, PA2G4, PABPC1, PABPC4, PABPN1, PAGE5, PAICS, PARK7, PARP1, PCBP1, PCBP2, PCNA, PCNP, PDAP1, PDCD5, PDHB, PDIA3, PDIA4, PDIA6, PDLIM7, PFDN2, PFN1, PGAM1, PGAM5, PGD, PGK1, PGLS, PHB1, PHB2, PHF1, PHF19, PHGDH, PKM, PLEC, PPA1, PPIA, PPIB, PRDX1, PRDX2, PRDX3, PRDX5, PRDX6, PRKAR2A, PRKCSH, PRKDC, PSAT1, PSIP1, PSMA5, PSMA6, PSMA7, PSMB2, PSMC2, PSMC3, PSMC4, PSMC5, PSMC6, PSMD1, PSMD4, PSME1, PTBP1, PTGES3, PTMA, PTMS, PYCR2, PYGB, PYGM, RAB11A, RAB5C, RAB7A, RACK1, RAN, RANBP1, RARS1, RBBP4, RBBP7, RBM14, RBM39, RBMX, RCC2, RCN1, RCN2, RHOT2, RNH1, RPL10, RPL10A, RPL11, RPL12, RPL13, RPL13A, RPL14, RPL15, RPL17, RPL18, RPL18A, RPL19, RPL21, RPL22, RPL23, RPL23A, RPL24, RPL26L1, RPL27, RPL27A, RPL28, RPL29, RPL3, RPL30, RPL32, RPL35, RPL35A, RPL37A, RPL38, RPL4, RPL5, RPL6, RPL7, RPL7A, RPL8, RPL9, RPLP0, RPLP2, RPN1, RPS11, RPS12, RPS13, RPS14, RPS15A, RPS16, RPS17, RPS18, RPS19, RPS2, RPS20, RPS21, RPS23, RPS24, RPS25, RPS26, RPS27, RPS27A, RPS28, RPS3, RPS3A, RPS4X, RPS5, RPS6, RPS7, RPS8, RPS9, RPSA, RRBP1, RUVBL1, RUVBL2, S100A11, S100A16, S100A6, SAFB, SERBP1, SERPINH1, SET, SFPQ, SHMT2, SLC25A11, SLC25A3, SLC25A4, SLC25A5, SLC25A6, SLC3A2, SND1, SNRNP70, SNRPA1, SNRPD1, SNRPD2, SNRPD3, SNU13, SOD1, SPTAN1, SPTBN1, SRP9, SRRM2, SRSF1, SRSF3, SRSF6, SSBP1, STIP1, STMN1, STOML2, SUB1, SUZ12, SYNCRIP, TAGLN2, TARDBP, TBCA, TCP1, TFAM, TGM2, TIMM8A, TKT, TMPO, TMSB10, TNNT3, TOR1AIP1, TPD52L2, TPI1, TPM1, TPM3, TRAK1, TRAP1, TRIM21, TRIM28, TUBA1B, TUBB, TUBB4B, TUBB8, TUFM, TXN, TXNDC17, UBA1, UBR4, UFD1, UQCRC1, UQCRC2, USP7, VCP, VDAC1, VDAC2, VIM, WARS1, WDR26, XRCC5, XRCC6, YARS1, YBX1, YWHAB, YWHAE, YWHAG, YWHAQ, YWHAZ, ZNF518B

Column: 41388_2023_2631_MOESM9_ESM.xlsx-LM-MEL45-Gene_Name
Caption: (LC-MS). Besides PRC1 and PRC2 complex proteins, we identified novel EZH2 binding proteins (Table **S8**)  LC-MS of EZH2 coimmunoprecipitates from melanoma cells lines
Genes (175): ACO2, ACTA1, ACTB, ACTN4, AEBP2, ALDOA, ALYREF, ANXA1, ANXA2, ATP5F1A, ATP5F1B, BTBD19, CALD1, CALR, CAPZA2, CCT2, CCT4, CCT6A, CCT8, CFL1, CKAP4, CKM, CS, DCD, DDX17, DECR1, DPYSL3, DSG1, EED, EEF1B2, EEF1D, EEF1G, EEF2, EIF4H, ENO1, ENO3, EPOP, EZH1, EZH2, FAU, FLNA, FN1, GAPDH, GOT2, GRN, GSTP1, H1-3, H1-5, H2AC14, H4C1, HBB, HDGF, HLA-B, HMGB1, HNRNPA1, HNRNPA2B1, HNRNPD, HNRNPH1, HNRNPK, HNRNPU, HSP90AA1, HSP90AB1, HSP90B1, HSPA1B, HSPA5, HSPA8, HSPA9, HSPB1, HSPD1, HSPE1, IMPDH1, IMPDH2, JARID2, KIF5B, KLC1, KLC2, KLC4, KRT6B, LDHA, LDHB, LIMA1, LMNA, MAP4, MB, MDH2, MSANTD4, MTF2, MYH10, MYH14, MYH2, MYH7, MYH9, MYL1, MYL11, MYL12A, MYL6, MYO1B, MYO1C, MYO6, NAMPT, NPLOC4, NUCLEOLIN, P4HB, PCBP1, PCBP2, PDIA3, PDIA4, PDIA6, PFN1, PGK1, PHB1, PHF1, PKM, PLEC, PPIA, PPIB, PPP1CC, PRDX1, PRDX6, PRKDC, PSMA7, RACK1, RAN, RBBP4, RBBP7, RPL13, RPL13A, RPL14, RPL17, RPL18, RPL18A, RPL23A, RPL24, RPL27, RPL27A, RPL30, RPL32, RPL4, RPL7A, RPLP0, RPLP2, RPS11, RPS14, RPS23, RPS25, RPS27A, RPS3, RPS8, RPSA, RRBP1, RUVBL2, SERPINH1, SLC25A4, SLC25A5, SND1, SON, SUZ12, SYNCRIP, TAGLN2, TGM2, TKT, TNNT3, TPI1, TPM1, TPM4, TUBA1B, TUBB, TUBB4B, UBA1, UBR4, UFD1, VIM, YWHAE, YWHAG, YWHAZ
